Paper: PMC8269333
Gene lists read by software from the paper's tables and supplementary files (Rummagene). Names were converted to human gene symbols, whatever the organism studied; row order is not kept.

Column: cancers-13-03126.nxml--Target
Caption: are FDA-approved for the treatment of solid cancers and the remainder for blood malignancies (**Table 5**)  Summarizes the design, approved indications and developer of ADCs approved by the FDACD33CD30HER2CD22CD79bCell Surface Protein Nectin 4TROP-2TNFRSF17CD19
Genes (6): CD19 CD22 CD33 ERBB2 TNFRSF17 TNFRSF8
